Paper: PMC4980121
Source: Rummagene, which extracts columns of genes from supplementary tables. Genes are given as human symbols even where the study used another organism, and not in the table's order.

Column: npjgenmed201627-s3.xlsx-Table_S10-Unnamed_8
Caption: average coverage relative to the hg19 reference sequence (non-N bases) was 99.7% or 32× (**Supplementary Table 1**)  Click here for additional data file
Genes (218): AAAS, ACTR5, ADCY6, ADGRL2, ADNP2, AGRN, AHNAK2, AHRR, ALDH6A1, ALPK1, ANXA4, AP1G2, AP3B2, AP5M1, APBA2, AQP10, ARHGEF28, ARL6IP6, ASAP2, ASPM, CAPRIN1, CAVIN2, CBARP, CCDC141, CCDC68, CCDC88C, CCN6, CCNB1IP1, CDC23, CDH18, CDK14, CDYL2, CEP170B, CFAP45, CHD2, CHD3, CIC, CLCNKB, CLUH, CNST, COL7A1, COPS2, CPAP, CRYGS, CSK, CSNK1A1, CSPP1, CTCF, CTDP1, CTTNBP2NL, DAAM1, DAPK1, DCAF1, DCAF10, DCAF13, DCC, DDX27, DEF6, DESI1, DNAH2, DNAH5, DNMT3A, DPH1, ECEL1, EDEM3, EED, EFR3A, EIF4E, ELP4, EPC1, ERBB4, ETV3, EXOC4, EXPH5, FAM8A1, FANCM, FASN, FAT3, FBRS, FGGY, FRAS1, GABRA2, GABRB2, GALNT14, GCC2, GDI2, GFM1, GNA12, GPI, GRAMD1C, GRIN2C, GSTA1, HECW1, HRNR, IGSF9B, IMPDH2, IPO8, ITK, JAG2, JARID2, KCNJ6, KIAA1217, KIRREL3, LAMC3, LAMTOR4, LDLRAD4, LIMA1, LONP1, LPIN2, LRRC30, LRRC4, LSAMP, LYPD1, MAP1LC3B, MAP4, MEF2C, MICAL3, MOV10, MROH8, MS4A18, MTMR9, MYCBP2, MYH4, NAV1, NEB, NEK1, NFASC, NFATC1, NLRP7, NPAS3, NPBWR2, NPC1, NR5A1, NTRK3, P3H2, PABPC1L, PAN2, PAN3, PCDH10, PDCD6IP, PDE9A, PEG3, PFDN1, PFKFB3, PGRMC2, PLCH2, PPARD, PPM1A, PPP1R9B, PRDM14, PRDM6, PRR30, PTPRT, R3HCC1L, RAB11FIP5, RARB, RASEF, RBM19, RIC3, RIPK1, RNF40, RPL4, RPRD1A, RRP8, SCAF8, SCGB1D1, SCN7A, SEC61A1, SECISBP2, SEMA4B, SFMBT2, SFTPD, SHANK2, SLC22A23, SLC2A2, SLC4A1, SLC6A1, SLC6A2, SLK, SNRNP70, SNX5, SPCS3, SPEN, SRRM2, STRIP2, STXBP5L, SUPT6H, SUPT7L, SYNE1, TAF5, TAF6, TBC1D30, TCERG1L, TCF7L1, TENT4B, TET2, TMEM179B, TOMM7, TRPM6, TSPAN18, TSPOAP1, UBE3C, UPF1, UQCC1, USP48, VAV2, VCP, VIP, WDFY4, ZFAND6, ZFPL1, ZMYM4, ZMYM6, ZNF33B, ZNF586, ZNF672, ZNF790, ZYG11A

Column: npjgenmed201627-s3.xlsx-Table_S10-Unnamed_25
Caption: average coverage relative to the hg19 reference sequence (non-N bases) was 99.7% or 32× (**Supplementary Table 1**)  Click here for additional data file
Genes (130): AAAS, ACTR5, ADCY6, ADGRL2, AGRN, AHNAK2, AHRR, ALDH6A1, AP1G2, AP3B2, AP5M1, APBA2, AQP10, ARHGEF28, ASAP2, ASPM, CAPRIN1, CBARP, CCDC141, CCN6, CCNB1IP1, CDK14, CDYL2, CEP170B, CFAP45, CHD3, CLCNKB, CLUH, CNST, COL7A1, COPS2, CPAP, CSPP1, CTDP1, DAAM1, DAPK1, DCAF1, DCAF13, DDX27, DEF6, DESI1, DNAH2, DNAH5, DNMT3A, DPH1, ECEL1, EDEM3, EIF4E, EXOC4, FAM8A1, FANCM, FASN, FAT3, FBRS, GABRA2, GALNT14, GCC2, GFM1, GRAMD1C, GRIN2C, GSTA1, IGSF9B, IMPDH2, JAG2, JARID2, KCNJ6, KIAA1217, KIRREL3, LAMC3, LONP1, MAP4, MEF2C, MICAL3, MOV10, MROH8, MYCBP2, MYH4, NAV1, NEB, NEK1, NFASC, NLRP7, NPC1, NR5A1, PABPC1L, PAN2, PDCD6IP, PDE9A, PFKFB3, PLCH2, PPARD, PPP1R9B, PTPRT, RBM19, RIC3, RIPK1, RNF40, RPRD1A, RRP8, SCGB1D1, SCN7A, SEC61A1, SECISBP2, SEMA4B, SFMBT2, SFTPD, SHANK2, SLC22A23, SLC2A2, SLC4A1, SLC6A1, SLC6A2, SLK, SNX5, STXBP5L, SUPT6H, SYNE1, TAF6, TCERG1L, TET2, TRPM6, UBE3C, UPF1, UQCC1, USP48, VAV2, VIP, WDFY4, ZFPL1, ZMYM4

Column: npjgenmed201627-s3.xlsx-Table_S10-Unnamed_37
Caption: average coverage relative to the hg19 reference sequence (non-N bases) was 99.7% or 32× (**Supplementary Table 1**)  Click here for additional data file
Genes (21): ETS1, FOXA1, GLIS1, HMGN3, HOXA13, HOXB13, IRF8, MEF2B, POU2F3, SNAI2, SOX21, SOX9, SP1, SPI1, SRF, SRY, TBX20, TF, TRIM28, ZBTB18, ZNF740

Column: npjgenmed201627-s3.xlsx-Table_S10-Unnamed_40
Caption: average coverage relative to the hg19 reference sequence (non-N bases) was 99.7% or 32× (**Supplementary Table 1**)  Click here for additional data file
Genes (83): BCLAF1, CDX1, CHD1, CTBP2, DLX5, ELF1, ELK3, ELK4, ERF, ETS1, ETV1, ETV3, FOXA1, FOXC1, FOXG1, FOXJ2, FOXL1, FOXP2, GATA3, GLIS1, GTF2F1, HDAC1, HDAC6, HMBOX1, HMGN3, HNF1A, HOXA13, HOXB13, HOXD12, IKZF1, IRF4, IRF8, KDM5B, KLF16, LHX2, MAFF, MAFK, MAZ, MEF2B, MEF2D, MYBL2, MYC, NRL, ONECUT1, ONECUT3, PAX3, PAX7, POLR2A, POU1F1, POU2F1, POU2F3, POU3F1, POU3F3, POU3F4, POU5F1, RAX, RCOR1, SAP30, SIN3A, SMARCB1, SNAI2, SOX2, SOX21, SOX7, SOX9, SP1, SP4, SPI1, SRF, SRY, TBP, TBX20, TCF3, THAP1, TRIM28, WRNIP1, ZBTB18, ZBTB7A, ZEB1, ZNF263, ZNF410, ZNF740, ZNF75A
